Paper: PMC10102048
Gene lists read by software from the paper's tables and supplementary files (Rummagene). Names were converted to human gene symbols, whatever the organism studied; row order is not kept.

Column: 10072_2022_Article_6587.nxml--Gene
Caption: In July **2**  The genetic test results of the left frontal parietal lobe lesionRELNPCLOCREBBPCD79BMYD88CDKN2AETV6FOXO1GNA13PIM1SMARCA4
Genes (11): RELN ETV6 SMARCA4 CREBBP FOXO1 PIM1 MYD88 GNA13 CDKN2A CD79B PCLO
